Gene lists read by software from the paper's tables and supplementary files (Rummagene). Names were converted to human gene symbols, whatever the organism studied; row order is not kept.

Genes (9): ASAH1 ASAH2 CERS1 CERS3 CERS5 GBA1 SMPD1 SMPD2 UGCG
Column: biomolecules-12-00093.nxml--Gene
Caption: in accordance with the manufacturer’s instructions. The primers used (Evrogen, Russia) are presented in **Table 1**  List of primers used for real-time PCRASAH1ASAH2GBA1SMPD1SMPD2CERS1CERS3CERS5UGCG

Paper: PMC8773707
